Source: Rummagene, which extracts columns of genes from supplementary tables. Genes are given as human symbols even where the study used another organism, and not in the table's order.

Genes (45): ABCB4, ADGRB3, ADH1A, ADH1B, ADH1C, AIP, AKT1, AKT2, AKT3, ALDH2, ALK, AMER1, APC, AR, ARID1A, ARID1B, ARID5B, ASCL4, ASXL1, ATF1, ATIC, ATM, ATRX, AURKA, AURKB, AXIN2, AXL, BAK1, BAP1, BCL2, BCL2L11, BCR, BIRC3, BLM, BMPR1A, BRAF, BRCA1, BRCA2, BRIP1, BTG2, BTK, BUB1B, CASP8, CBL, CBLB
Column: CJP2-7-287-s002.xlsx-Table_S1-Morphological_immunohistochemical_and_genetic_analyses_of_bronchiolar_adenoma_and_its_putative_variants
Caption: underwent NGS using a panel of 422 cancer‐related genes (GeneseeqPrime, see supplementary material, Table **S1**)  Table S1. The 422 cancer‐related genes included in the GeneseeqPrime Panel  Click here for additional data file

Genes (45): CC2D2B, CCND1, CCNE1, CD74, CDA, CDC73, CDH1, CDK10, CDK12, CDK4, CDK6, CDK8, CDKN1A, CDKN1B, CDKN1C, CDKN2A, CDKN2B, CDKN2C, CEBPA, CEBPB, CEBPD, CEP57, CHEK1, CHEK2, CLEC2D, CREBBP, CSF1R, CTLA4, CTNNB1, CUL3, CUX1, CXCR4, CYLD, CYP19A1, CYP2A13, CYP2A6, CYP2A7, CYP2D6, CYP3A5, DAXX, DDR2, DENND1A, DHFR, DHFR2, DICER1
Column: CJP2-7-287-s002.xlsx-Table_S1-Unnamed_1

Genes (48): DNMT3A, DPYD, DUSP2, EGFR, EML4, EP300, EPAS1, EPCAM, EPHA2, EPHA5, EPHB2, ERBB3, ERBB4, ERBIN, ERCC1, ERCC2, ERCC3, ERCC4, ERCC5, ETV1, ETV4, EWSR1, EXT1, EXT2, EZH2, FANCA, FANCC, FANCD2, FANCE, FANCF, FANCG, FANCL, FANCM, FAT1, FBXW7, FGFR1, FGFR2, FGFR3, FGFR4, FH, FLCN, FLT3, FLT4, FOXA1, FOXP1, FRG1, GATA1, GATA2
Column: CJP2-7-287-s002.xlsx-Table_S1-Unnamed_2

Genes (40): GATA3, GNA15, GRIN2A, GRM8, GSTM1, GSTM4, GSTM5, GSTP1, GSTT1, HDAC2, HDAC9, HGF, HLA-A, HNF1A, HRAS, HSD3B1, IDH1, IDH2, IGF1R, IKBKE, IKZF1, IL7R, INPP4B, JAK1, JAK2, JAK3, JARID2, JUN, KDM5A, KDM6A, KEAP1, KIF1B, KIT, KITLG, KLLN, KMT2B, KMT2C, KRAS, LHCGR, LMO1
Column: CJP2-7-287-s002.xlsx-Table_S1-Unnamed_3

Genes (47): AFDN, LRP1B, LYN, MAP2K4, MAP3K1, MAP3K4, MAP4K3, MAX, MCL1, MDM2, MDM4, MECOM, MED12, MEF2B, MEN1, MET, MGMT, MITF, MLH1, MLH3, MLLT1, MLLT3, MPL, MSH2, MSH6, MTHFR, MTOR, MUTYH, MYCL, MYCN, MYD88, MYH9, NAT1, NAT2, NBN, NCOR1, NF1, NF2, NFE2L2, NKX2-1, NKX2-2, NKX2-4, NOTCH1, NOTCH2, NOTCH3, NPM1, NQO1
Column: CJP2-7-287-s002.xlsx-Table_S1-Unnamed_4

Genes (44): NRAS, NRG1, NSD1, NTRK3, PAK3, PALB2, PALLD, PARP1, PARP2, PAX5, PBRM1, PDE11A, PDGFRA, PDGFRB, PGR, PHOX2B, PIK3C3, PIK3CA, PIK3R1, PIK3R2, PKHD1, PLAG1, PLK1, PMS1, PMS2, POLE, POLH, POT1, PPP2R1A, PRDM1, PRF1, PRKACA, PRKACG, PRKAR1A, PRKDC, PRSS1, PRSS3, PTCH1, PTEN, PTK2, PTPN11, PTPN13, PTPRD, RAC1
Column: CJP2-7-287-s002.xlsx-Table_S1-Unnamed_5

Genes (45): RAC3, RAD50, RAD51, RAD51C, RAD51D, RAF1, RARA, RARG, RASGEF1A, RB1, RECQL4, RELN, RET, RHOA, RICTOR, ROS1, RPTOR, RRM1, RUNX1, RUNX1T1, RUNX3, SBDS, SDC4, SDHB, SDHC, SDHD, SEPTIN9, SETBP1, SGK1, SLC34A2, SLC7A8, SMAD2, SMAD4, SMARCA4, SMARCB1, SMO, SOS1, SOX1, SOX14, SOX2, SOX21, SOX3, SPRY4, SRC, SRY
Column: CJP2-7-287-s002.xlsx-Table_S1-Unnamed_6

Genes (46): STAG2, STK11, STMN1, STT3A, SUFU, TEK, TEKT4, TET2, TGFBR2, THADA, TMEM127, TNFAIP3, TNFRSF11A, TNFRSF14, TNFRSF19, TNFSF11, TOP1, TOP2A, TP53, TP63, TPMT, TSC1, TSC2, TSHR, TTF1, TUBB, TUBB2A, TUBB2B, TUBB3, TUBB4A, TUBB4B, TUBB6, TYMS, U2AF1, UGT1A1, VEGFA, VHL, WAS, WRN, WT1, XPA, XPC, XRCC1, YAP1, ZNF2, ZNF703
Column: CJP2-7-287-s002.xlsx-Table_S1-Unnamed_7

Paper: PMC8072999
